Gene lists read by software from the paper's tables and supplementary files (Rummagene). Names were converted to human gene symbols, whatever the organism studied; row order is not kept.

Genes (12): APOBEC3H C4B_2 CCDC181 GNA11 HOMER2 HRH1 HSH2D IFITM1 JAKMIP2 TAP1 TEX9 ZAN
Column: main.nxml--Inferred_human_ortholog
Caption: SH2 domain containing (HSH2D), and apolipoprotein B MRNA editing enzyme catalytic subunit 3H (APOBEC3H) (**Table 4**)  Top 10 up and down differentially expressed white-tailed deer genes ranked by adjusted p valueIFITM1HSH2DAPOBEC3HZANC4B_2TAP1TEX9GNA11JAKMIP2CCDC181HOMER2HRH1

Paper: PMC10665813
